Paper: PMC3947131
Source: Rummagene, which extracts columns of genes from supplementary tables. Genes are given as human symbols even where the study used another organism, and not in the table's order.

Column: v1.xml-Table_2-Gene
Genes (17): ANKRD16, ATM, CASP8, COX11, ECHDC1, ESR1, FGFR2, LSP1, MAP3K1, MRPS30, MYEOV, RELN, SLC4A7, TLR1, TP53, ZMIZ1, ZNF365

Column: v1.xml-Table_3-Gene
Genes (16): ANKRD16, ATM, CASP8, COX11, ECHDC1, ESR1, FGFR2, LSP1, MAP3K1, MRPS30, RELN, SLC4A7, TLR1, TP53, ZMIZ1, ZNF365
